Paper: PMC13773012 (part 2 of 4)
Source: Rummagene, which extracts columns of genes from supplementary tables. Genes are given as human symbols even where the study used another organism, and not in the table's order.

Column: NIHMS2219863-supplement-3.xlsx-12_DPI_Bcell_PBMC-gene
Genes (718): ABCB1 ABCG1 ABHD15 ABHD17B ABTB2 ACBD6 ACTR2 ADA ADD1 ADNP2 AFF3 AFF4 AFTPH AGO2 AHI1 AHNAK AHR AIM2 AIRE AKAP13 ANAPC11 ANAPC13 ANK3 ANKRD12 ANKRD33B ANTXR2 AP2S1 APOBEC3B APOBEC3D APOD APP APRT AQP3 ARB2A ARHGAP11A ARHGAP24 ARHGAP25 ARHGEF7 ARID1B ARID2 ARIH1 ARL5A ARL5B ARV1 ASPM ATAD2B ATF7IP ATOX1 ATP5F1D ATP5MC1 ATP5MF ATP5MK ATP8A1 ATP9B ATRNL1 ATXN7 AURKA B3GAT3 BACH1 BACH2 BAG2 BANF1 BCL11B BCL2A1 BCLAF3 BHLHE40 BICDL1 BIRC2 BIRC3 BIRC5 BLOC1S5 BLTP3B BMPR2 BNIP2 BOLA2B BOLA3 BORCS5 BRAF BST2 BTG2 BTLA BTRC CA5B CALHM6 CALM3 CALR CBLB CCDC126 CCDC50 CCDC88A CCNA2 CCNB2 CCNL1 CCNY CCR10 CCSER1 CCT7 CD160 CD28 CD320 CD44 CD72 CD83 CDC20 CDC26 CDC42SE2 CDCA2 CDCA3 CDK13 CDK2AP2 CDKN1B CENPE CENPF CENPW CFD CHAMP1 CHD1 CHD7 CHN2 CHPF CHUK CISD2 CKAP4 CKS1B CLASP2 CLIP1 CLN8 CNOT6L CNST COA3 COPB2 COPG1 COPS3 COX7B COXFA4 CREB3 CRELD2 CRY2 CSGALNACT2 CSKMT CWF19L1 CXCL10 CXCR3 CXCR5 CYB5B CYCS CYTH1 CYTIP DAD1 DCK DCP1A DDIT3 DDRGK1 DDX3Y DENND2A DENND4A DENND5B DENND6A DERL1 DHX40 DIP2A DIPK2A DLGAP1 DLGAP5 DMD DNAJB11 DNMT1 DNTTIP2 DOCK10 DOCK11 DOCK7 DOP1A DST DTNB DUSP7 DYNLL1 DYNLT1 DYRK1A EBI3 EDEM2 EEFSEC ELF1 ELOB EMC9 EML4 EP300 EPC2 ERBIN ERCC6 ERGIC2 ERH ERLEC1 ETV3 EXOC2 EZR FAM117B FAM13B FAM3C FAM53B FARP2 FBXL17 FBXL20 FBXL5 FBXO32 FBXO34 FBXW11 FCHO2 FGD2 FKBP11 FKBP2 FNBP1 FNIP1 FOXM1 FOXN2 FOXO3 FOXP1 FTSJ1 G3BP2 GAB2 GALE GALNT1 GAPT GATAD2B GEN1 GIT2 GMEB2 GMFG GMPPA GNA13 GPBP1L1 GPCPD1 GPR107 GPR183 GPR25 GPR65 GRHL1 GRWD1 GYPC GZMA H2AZ1 HCST HDAC9 HERC1 HERC4 HIPK3 HIVEP3 HNRNPH1 HPGD HSBP1 HSP90B1 HSPA5 HSPD1 HSPE1 HYPK ICAM2 ICOSLG IDH2 IER3IP1 IFI27 IFI44 IFI44L IFI6 IL2RG IL7 IMMP2L IREB2 ISCA1 ISG15 ITK ITM2C ITSN1 JMJD1C JMY KAT6A KATNAL1 KBTBD2 KBTBD8 KCNQ5 KDM6A KDM7A KEL KHDC4 KIF20A KIF4A KIFAP3 KLF12 KLHL2 KLHL24 KMO KMT2C KPNA4 KRAS LAGE3 LBHD1 LCOR LCORL LETM2 LSM2 LSM3 LSM7 LSM8 LST1 LY9 LY96 LYN LYPLA1 MACF1 MALT1 MAML3 MAN1A2 MANF MAP3K2 MAP3K8 MAP4K4 MAP4K5 MAPK8 MARCHF3 MARCHF7 MBP MBTD1 MCM9 MCTS1 MED13L MEF2A MFSD6 MGLL MKI67 MLEC MLX MPC1 MPP7 MRPL13 MRPL17 MRPL20 MRPL24 MRPL47 MRPL52 MRPL53 MRPL57 MRPS18B MRPS18C MRPS22 MRPS26 MSRB1 MT1E MT1M MTHFD2 MTMR10 MTREX MVP MXD3 MYC MYCBP2 MYDGF MYL6B MYLIP MYO1E MYO5A MYO9B NASP NCOA3 NDUFA11 NDUFA13 NDUFA3 NDUFA5 NDUFAB1 NDUFB1 NDUFB10 NDUFB6 NDUFB7 NDUFS7 NEDD4L NELFCD NELFE NFKB1 NFKBID NFKBIZ NFX1 NOB1 NR1D2 NR3C1 NR4A1 NR4A2 NR4A3 NRG1 NSMAF NUDT22 NUDT5 NUP62CL NUSAP1 NUTF2 OAS1 OGA OGT OSBPL10 OSER1 OSTC OTULIN OXR1 PA2G4 PACS1 PAFAH1B2 PAG1 PALM2AKAP2 PARK7 PCGF1 PCNX1 PDCD5 PDE3B PDE4A PDE4B PDE7A PDE8A PDIA4 PDIA6 PDK1 PDXK PDZD8 PFDN6 PFKFB3 PFKL PGK1 PGM2L1 PHB1 PHF3 PHTF2 PI4KA PIDD1 PIK3AP1 PIK3CA PIP4P1 PKN2 PLAAT2 PLAC8 PLEKHG1 PLGRKT PLK1 PNKD PNN POC1A POLB POLD3 POLR1F POLR2G POLR2H POLR2I PPBP PPIB PPIH PPP1R16B PPP1R18 PRDM2 PRDX1 PREB PRKCE PRKCH PSAT1 PSMA3 PSMA4 PSMA6 PSMB3 PSMB6 PSMB9 PSMD10 PSMD11 PSME1 PSME2 PSMG2 PTBP3 PTP4A1 PTPN12 PTPN9 PTTG1 QSOX2 RAB32 RAB3A RAB8A RAB8B RABGAP1L RAD51 RALGPS2 RANBP1 RAPGEF1 RASGEF1B RASSF3 RB1CC1 RBM48 RBX1 RC3H2 REL RERE REXO2 RGS1 RGS2 RICTOR RIPK2 RLIM RNASE6 RNF144A RNF169 RNF181 RNF185 RNF19A RNGTT ROCK1 RPF1 RPL26 RPL34 RPL39 RPS19BP1 RPS27A RPS6KA3 RRBP1 RTCA RTP5 RYBP S1PR1 SAMD8 SAR1B SATB1 SCAF8 SCAMP3 SDC1 SDE2 SDF2L1 SEC13 SEC24B SEC24D SEC61A1 SEC61B SELENOK SELENOS SELL SEM1 SENP5 SENP6 SEPHS2 SERTAD1 SERTAD2 SERTAD3 SESN3 SETD2 SFT2D1 SGO2 SHMT2 SIAH1 SIK1 SLC16A13 SLC17A5 SLC19A2 SLC25A27 SLC25A33 SLC2A3 SLC30A9 SLC35B1 SLC38A1 SLC39A1 SLC39A7 SLC44A1 SLC4A7 SLCO5A1 SMAD2 SMC2 SMCHD1 SMIM20 SNRK SNRPC SNRPD2 SNRPD3 SNRPE SNRPG SNX13 SNX29 SNX9 SOD1 SP140L SP4 SPAG5 SPATS2 SPC24 SPCS1 SPCS3 SQSTM1 SRP9 SSH2 SSR1 SSR2 SSR3 SSR4 STAM2 STAT3 STAT4 STAT5B STIM2 STK17A STK17B STK39 STMN1 STT3A SUB1 SUCO SUMO2 SUPT4H1 SURF4 SUSD6 SYVN1 TAB2 TAMALIN TAP1 TBC1D1 TBC1D5 TBCA TCP11L2 TECR TEX14 TGFB1 TGFBR1 TGFBR2 THBS1 TIMM13 TIMM17B TIPARP TLE1 TLK1 TMBIM6 TMED10 TMED2 TMED9 TMEM106B TMEM126B TMEM131 TMEM14A TMEM14C TMEM208 TMEM59 TMEM70 TMEM87A TMSB10 TNFRSF17 TNFRSF19 TNFSF10 TNRC6B TPRKB TPST2 TRA2A TRAPPC1 TSSC4 TTC17 TTC39C TXN2 TXNDC12 TXNDC16 TXNDC5 TXNDC9 TYMS UBE2C UBE2Q2 UBE2W UBL4A UBL5 UFM1 UGCG UQCRC2 UQCRH UQCRQ USP20 USP22 USP25 USP34 USP36 USP6NL VAMP8 VAV3 VMO1 VPS13B VPS13C VPS29 VPS54 WDFY2 WDFY4 WDR33 WDR44 WDR83OS WIF1 WNK1 XBP1 YIPF7 YPEL5 ZBTB1 ZBTB10 ZBTB43 ZDBF2 ZDHHC20 ZEB1 ZEB2 ZFAND2B ZFC3H1 ZFP36 ZFP36L2 ZFX ZHX2 ZMYM2 ZNF10 ZNF160 ZNF236 ZNF296 ZNF331 ZNF395 ZNF451 ZNF566 ZNF644 ZNF654 ZNF706 ZNF766 ZNF800 ZNRD2 ZRANB1 ZWINT

Column: NIHMS2219863-supplement-3.xlsx-12_DPI_Bcell_MesLN-gene
Genes (24): AIRE APOL2 ATP6V1C2 CCDC88A CIMAP1B CNTNAP2 DMD EIF2AK2 EMB H3C4 IFI27 IFI6 IFIT1 ISG15 MACROD2 MX1 MYRIP OAS1 OAS2 PABPC1 PLAC8 PSME2 SNX29 USP18

Column: NIHMS2219863-supplement-3.xlsx-12_DPI_Bcell_PeriLN-gene
Genes (185): ADAM23 ALG3 ANKRD13A APOL2 APOL6 ARGLU1 ARID2 ARMCX3 ASMTL B2M BACH2 BAZ2B BBC3 BCAS4 BCL2L14 BCL6 BIK CAB39L CALHM6 CALR CAMK1 CCDC171 CCDC88A CD38 CERK CERS4 CFAP46 CIMAP1B CISD1 CMAS CNPY2 CNTNAP2 CPOX CRELD2 CSTA CXCL10 CYRIB DLG2 DMXL2 DTX1 EEPD1 EFNB2 EIF4G2 ELANE ELL3 EMB EPSTI1 EYA2 FADS3 FAIM FAM76B FBXO6 FCRL6 FKBP11 FTHL17 GAS2L3 GCSAM GNG13 GNG7 GPX1 GRHL1 GRHPR GSTA4 GUK1 GZMB HERC5 HM13 HSBP1L1 HSPA1A ICAM1 IFI27 IFI44 IFI44L IFI6 IFIT1 IRF7 IRF9 ISG15 ITSN2 KANK2 KCNMA1 KDELR2 KLF11 KLHL29 LPP LY75 LYRM4 MANF MAP1LC3B MARCKSL1 MATR3 MBD4 MEF2B METTL26 MMP9 MPEG1 MRPL17 MRPL20 MSL1 MT2A MTMR12 MYADM MYBL1 MYO1E MYO6 NDUFA13 NEBL NEDD4L NEIL1 NIBAN1 NLRP11 OAS1 OAS2 OCEL1 ODC1 OSBPL10 PABPC1 PADI2 PAG1 PALM2AKAP2 PGLYRP1 PITPNC1 PLAC8 PLBD1 PNMA1 POLR2H PPIB PRKCA PSMB10 PSMB9 PSME1 PSME2 PYM1 RABGAP1L RAPGEF3 RAPGEF5 RASAL1 RFTN1 RIMS2 RPL26 RPL29 RPN2 RPS27A RRM2B RTP4 SCAF8 SDF2L1 SEC61G SELPLG SGTB SH2B2 SIGLEC10 SIMC1 SLC39A7 SLCO3A1 SNCAIP SNX29 SPCS1 SPCS3 SSR1 STAT1 STK31 STT3A STX12 SUB1 SYNE2 SYNM TBC1D14 TEX9 TMEM208 TMEM258 TMX1 TNFRSF19 TNFSF10 TOX TUBA1A TUBB6 TVP23B UBE2G1 UBE2L6 YAF2 ZBP1 ZNF106 ZNF385B ZNF433

Column: NIHMS2219863-supplement-3.xlsx-12_DPI_Bcell_Bone_marrow-gene
Genes (90): ACTR2 ADA AFF3 AHNAK ANKRD36C ANKRD44 AREG ATP5MF CAMP CCL3 CD59 CDC26 CGA COX7B CRTAP CXCL10 CXCL8 DNTT DOCK8 DYNLT1 EGFL7 EIF1AY EPSTI1 FAM168B HDAC9 HERC5 HIKESHI HYPK IFI27 IFI44 IFI44L IFI6 IFIT1 IFIT3 IMMP1L ISG15 ITPR2 LILRA4 LSM8 LTF LYSMD2 MAP3K2 MMP9 MT1X MX1 MYC NDUFA5 NDUFC1 OAS2 ORM1 PABPC1 PADI4 PFDN2 PIK3AP1 PLAC8 POLR2F POLR2I PPM1E PSEN1 PSMA2 PSMA4 PSMA6 PSMB9 PSME1 PSME2 PSMG1 PTGER2 RABGAP1L RBX1 REPS2 RERE RPL34 RSAD2 S100A8 S100A9 SCAF4 SLAIN2 SLC38A1 SLC51A SMC5 SNRPF SPTAN1 SUMO2 SUSD6 SYNGR1 TCEAL8 TXN UBE2L6 USP18 WDFY4

Column: NIHMS2219863-supplement-3.xlsx-12_DPI_Bcell_Spleen-gene
Genes (278): ACAP2 ADAM23 AFF2 AFF3 AHR AKR7L AP4E1 APBB2 APOL6 ARHGAP5 ARL5A ASRGL1 ATG101 ATOSA ATP8A1 ATRAID B2M B4GALNT1 BAZ2B BCL2L14 BCL6 BRIP1 BRIX1 CALHM6 CAMK2D CAMP CAPN1 CCDC117 CCDC125 CCDC14 CCDC88A CCL3 CCND1 CD200 CD320 CD38 CDH2 CEACAM6 CENPC CERK CIB1 CIMAP1B CKAP5 CMPK2 CNN2 CNPY2 COPS2 COQ2 CWC15 CXCL10 CXCL11 CXCL9 CYCS DCXR DDHD1 DDX60 DENND3 DERL2 DGKG DLG2 DMXL2 DNAJB4 DOCK2 EEIG2 EHBP1 EIF2AK2 EMB EMC2 EMC7 ERGIC2 ESCO1 EVC2 FAM184A FAM216B GATAD2B GDI2 GIT2 GK GRAP GUK1 H2AC14 H2AC15 H2BC14 HDAC8 HERC4 HERC5 HMCES HMGN3 HPGDS HS2ST1 IFI27 IFI44 IFI44L IFI6 IFIT1 IFNAR2 IFT80 IGF2BP3 IKZF1 IL4I1 IL6 INPP5A IRF2BPL ISG15 ITSN2 JAGN1 KCNQ5 KEL KHDC4 KLHL6 LAPTM4A LCN2 LCP1 LGALS3BP LITAF LMO7 LPP LRCH1 LRPAP1 LTF MAML3 MAP4K2 MAPK1 MAST3 MBD4 MBNL1 MEF2A MEGF11 MICAL1 MIXL1 MNS1 MRPS30 MTCL2 MVD MX1 MYADM MYNN MYO1E MYO9A NALF1 NDE1 NEBL NFKBIA NIP7 NLN NPEPPS NQO2 NXT1 OAS1 OAS2 OSBPL10 OSBPL8 PABPC1 PACS1 PAG1 PAQR8 PARP8 PAWR PCBP2 PCED1B PEA15 PGLYRP1 PHF6 PHLPP1 PHOSPHO1 PIK3AP1 PIMREG PLAAT2 PLAC8 PLBD1 PLCG2 PLTP PLXNB2 POLG2 PSMB9 PSME2 PTAFR PTBP3 PWWP2A PXK PYGB RABGAP1L RAPGEF5 RAPGEF6 RBL2 REPS1 RFC1 RFX7 RNF10 RNMT RPAP3 RPL26 RPL29 RPL34 RPL36 RPL36AL RPL39 RPL39L RPRD1A RPS14 RPS16 RPS27A RRBP1 RSAD2 RSRP1 RTN1 RTP4 RUMY1 S100A8 SAMD9L SEC61G SELENOS SERPING1 SH3RF3 SLAMF1 SLC12A6 SLC35B1 SLC38A2 SLC38A5 SLC4A7 SLC71A2 SLC9C1 SLFN12L SLFN5 SMG7 SMOX SNX29 SNX30 SPAG16 SPCS1 SPECC1L SRSF4 SSBP2 SSR1 STIM1 STX12 SUB1 SUMO3 SURF4 SYK SYNDIG1 SYS1 SYT11 TAP1 TASOR TBC1D14 TBC1D22A TIFA TMED2 TMEM117 TMEM131L TMEM245 TMTC1 TNFRSF13B TNNC1 TP73 TPRN TRAK1 TSNARE1 TTBK2 TTC13 TTC7B TUBB6 TVP23B USP18 USP22 USP6NL WNK1 ZC3H12A ZC3H14 ZCCHC7 ZFAND2A ZHX2 ZNF217 ZNF267 ZNF385B ZNF408 ZNF593

Column: NIHMS2219863-supplement-3.xlsx-12_DPI_Myeloid_PBMC-gene
Genes (110): ABCB1 ADGRE2 AFF3 AHRR APOBEC3A AREG BCAS4 BCL11A BCL7A C3 CCDC50 CCDC6 CCL4L1 CCL5 CD1B CD83 CIRBP CNOT3 CORO2A CXCL3 CXCL8 CXCR4 DCN DDX60 DERL3 DPP6 DST DYSF EPSTI1 ETV3 F13A1 FGF9 FLT3 FYB1 GIMAP1 GNB5 GNLY GPR183 GYPC GZMA GZMB HERPUD1 HS3ST1 IER3 IFI27 IFI44 IFI44L IL1B INSIG1 IRF4 IRF8 ITM2C ITSN1 KCNMA1 KLRC2 LGALS8 LILRA4 LY6D LY96 MCEMP1 MGAT4A MRPL35 MX1 NFE2 NGFR NIBAN3 NLRC5 OAS1 P2RY11 PARM1 PCBP2 PCSK1N PEA15 PHLDA1 PNOC PNRC1 PPP1R14A PTCRA PTGS2 RAMP2 RASGEF1B RBFOX2 RHOF S100A8 SATB1 SCT SDC3 SERPINB2 SIGLEC1 SLA2 SLFN12 SLFN5 SOX4 SULF2 TIGAR TLR1 TMC4 TMEM108 TNFSF10 TNK2 TRIM14 TRIM5 TSPAN3 TTC24 TUBA1B UBE2J1 UGCG VPS35L ZBP1 ZNF256

Column: NIHMS2219863-supplement-3.xlsx-12_DPI_Myeloid_MesLN-gene
Genes (72): ACP5 ADAMDEC1 ADGRE2 APOBEC3A AZU1 B2M BCL2 BIRC3 CCDC152 CCDC50 CCL17 CCL19 CCL2 CCL5 CCL8 CCR7 CD80 CDH4 CTSG CXCL10 CXCL11 DEFB1 DHX58 DNASE1L3 ELANE FCER1A FCHSD2 FDCSP FOS FSCN1 GZMB H2AC6 HERC5 ID2 IER3 IFI27 IFI44 IFI6 IFIT1 IL15 IRF7 ISG15 ISG20 KCTD14 L3MBTL4 LAMP3 MARCKSL1 MMP9 MPZL1 MX1 MX2 NEGR1 NFKBIA OAS1 OAS2 PLAAT2 PLAC8 PNOC PRTN3 RAMP1 RBPMS SAMTOR SERPING1 SLC9A9 SOD2 SOX4 SRGN STAB1 STMN1 TBP TNFRSF10C TNFSF10

Column: NIHMS2219863-supplement-3.xlsx-12_DPI_Myeloid_PeriLN-gene
Genes (27): ANKRD22 APOL2 AZU1 CCL17 CCL22 CLECL1 CTSC CTSG DEFA1B DMXL2 DPP6 ELANE IFI27 IFI6 IL18BP ISG15 MPO PLAC8 PRSS57 PRTN3 RETN RNASE2 STAT1 TEKT2 TNFSF10 TREML2 USP18

Column: NIHMS2219863-supplement-3.xlsx-12_DPI_Myeloid_Bone_marrow-gene
Genes (98): ABLIM1 APOBEC3H APOL2 APOL6 BLK BLOC1S6 BTG2 CCDC28A CD177 CDH15 CIMAP1B CLEC12A CLEC5A COX7B CXCL10 CXCL13 CXCL9 DDX60 DERL3 DGAT2 DPYSL2 DSC3 EBI3 ENO2 EPHB1 EPSTI1 FABP5 FAM149A FPR1 GIMAP4 GPR171 HERC5 HERC6 HOPX HSPA1A ICE1 ID3 IFI27 IFI44 IFI44L IFI6 IGFBP6 IL1R2 INSM1 ISG15 JCHAIN KCNMA1 KCTD14 LGALS3BP LMTK1 LRRC26 LTF MMP9 MPP7 MSRB3 MT1E MT1M MT1X MX1 NDUFS6 NECTIN1 NIBAN3 NOTCH4 OAS1 OAS2 OAS3 OASL ORM1 PABPC1 PACSIN1 PADI4 PCSK1N PDSS2 PGLYRP1 PLAUR PNRC1 PRRG4 PSME2 PTGS2 QPCT RASD1 SAMD4A SCN9A SCT SIGLEC1 SLC7A8 SORL1 SPATS2L SPP1 SYTL3 TMEM258 TMEM51 TMEM71 TNFRSF10C UBE2J1 USP18 VEPH1 ZBP1

Column: NIHMS2219863-supplement-3.xlsx-12_DPI_Myeloid_Spleen-gene
Genes (453): ACYP1 ADGRE3 ADGRL2 AGAP1 AHNAK AKAP6 ALAS1 ANAPC11 ANK3 AP1S2 APBB2 APOBEC3A APOBEC3B APOBEC3H APOL2 APOL6 ARHGEF1 ARPIN ASPM ATF4 AURKA B3GALT1 BANF1 BATF BCAS4 BCL11A BEND5 BIRC5 BLK BLNK BTG2 CACNA1B CALM3 CARMIL1 CCDC125 CCDC167 CCDC50 CCDC6 CCK CCL19 CCL2 CCL8 CCNA2 CCNB1 CCNB2 CCNE2 CCNI CCSER1 CD1C CD200R1 CD36 CD37 CD79A CDC20 CDC25C CDCA3 CDCA5 CDCA8 CDH1 CDH15 CDH20 CDK1 CDKN1B CDKN3 CDT1 CENPE CENPF CENPK CENPM CENPP CENPW CENPX CEP55 CFDP1 CHAC2 CHAF1A CHCHD10 CHCHD5 CHEK1 CKS2 CLDN3 CLEC4A CLNK CMSS1 CNN2 CNR2 CPVL CR1 CRY2 CSF1 CSGALNACT1 CTSA CUX2 CXCL10 CXCL11 CXCL13 CXCL16 CXCL9 CXCR3 CYCS CYP27A1 DCTPP1 DDX60 DEFA1B DERL3 DHFR DIPK2A DLGAP5 DNMT1 DOCK5 DPP3 DRAM1 DRAXIN DSC3 DTL DTYMK EEF1A1 EEF1AKMT2 EEF1E1 EEF2 EIF2AK2 EIF3L EIF4B ENO2 ENOX1 EPHB1 ERGIC1 ERH ERRFI1 ESYT1 EXPH5 F11R FAM178B FBXO27 FCER1A FCGRT FCRLA FEN1 FGL2 FLT3 FOXM1 FOXRED1 FSCN1 GET1 GIMAP4 GINS2 GOLM2 GPNMB GPR55 GTF2F2 GTSE1 GZMB H2AZ1 H3C4 HASPIN HAT1 HAUS4 HERC6 HIP1 HMGB2 HMGN2 HMMR HNRNPLL HRH2 HSD11B1 HYPK ICAM3 IDO2 IDS IFI27 IFI44 IFI6 IFIT1 IGF1 IGFBP6 IGSF8 IKBIP IL17RA IL18BP IL18R1 IL1R2 INPP5D IRF4 IRF8 ISG15 ITGB2 ITGB3BP ITM2C IVNS1ABP JCHAIN JOSD2 KCNMA1 KCNQ5 KCTD14 KEL KIF11 KIF15 KIF22 KIF23 KIF2C KLF11 KLHL23 KLRF2 KMO KMT2A KNL1 KPNA2 KRT10 LACTB LAD1 LCN2 LETM2 LGALS3BP LILRA4 LIMCH1 LIMS1 LLPH LMNB1 LPCAT1 LPP LRFN2 LRIG1 LRRC26 LSM2 LSM3 LSP1 LTF LYST MAD2L1 MAN2B1 MCAT MCM3 MCM4 MCM6 MCM7 MELK MICAL1 MKI67 MRPL12 MRPL13 MRPL19 MRPL35 MRPL42 MRPS14 MRPS22 MRPS28 MS4A4A MTX2 MXD3 MYADM MYL6B MYO16 MYO6 NABP1 NCAPG NCBP2AS2 NCKAP1L NDC80 NDUFA5 NDUFS6 NDUFS7 NECTIN1 NEFH NEK2 NFATC2 NFKBIZ NGFR NGLY1 NHSL1 NUDT5 NUF2 NUSAP1 NXF1 OAS1 ORC6 ORM1 OTULINL P2RY6 PA2G4 PABPC1 PABPC4 PADI4 PALD1 PARM1 PARPBP PCBP2 PCLAF PCNA PCSK1N PCYOX1 PDCD5 PDLIM2 PGLYRP1 PIK3AP1 PKMYT1 PLAAT2 PLAAT4 PLK1 PMAIP1 PMEPA1 POC1A POLR2I POLR2K PPA1 PPDPF PPP1R14A PRC1 PRDX1 PRDX3 PROS1 PRXL2A PSMA3 PSMA4 PSMA6 PSMA7 PSMB2 PSMB6 PSMC2 PSMD11 PTCD2 PTGDS PTGER4 PTPRS PTTG1 RAB30 RAB6A RAB6B RAD51 RAD51AP1 RAD51C RAMP2 RAN RANBP1 RBL2 RBMS3 RBX1 RELL1 RFLNB RGS2 RGS7 RHEB RILPL2 RIPOR1 RNASEH2A RNASEL RNF122 RPA3 RRM2 RSRP1 RTN1 RUBCNL RUVBL2 SAMD4A SCARB1 SCN9A SCNM1 SCT SDC3 SEL1L3 SELL SENP2 SENP6 SEPTIN1 SERPING1 SETBP1 SGO1 SGO2 SIRAL2 SKA2 SLAMF7 SLC24A4 SLC25A11 SLC35F3 SLC41A2 SLC44A2 SLFN5 SMC2 SMIM5 SMPD2 SNRPC SNRPD1 SNRPD3 SNRPE SOD1 SORL1 SPC25 SRRM1 SRXN1 ST8SIA1 STK17B STMN1 SUPT5H TBC1D14 TBC1D22A TBC1D32 TBL3 TCF19 TCF4 TEP1 TFEC TIGIT TLE3 TLE5 TLN1 TLR2 TMC4 TMED5 TMEM107 TMEM108 TMEM126B TMEM14A TMEM176A TMEM176B TMEM255A TMEM258 TMEM268 TMSB15B TNFSF10 TNNI2 TOP2A TPTE2 TPX2 TREML2 TROAP TSPAN15 TUBA1B TUBB TUBB4B TUBB6 TXNDC9 TXNL4A TYMS UBE2C UBE2L3 UBE2N UBE2T UCHL1 UFM1 UQCRH USP14 USP18 VAMP8 VASH2 VPS41 VRK3 WFDC2 WNT10A WNT5A WSB1 ZNF226 ZNF48 ZNF789 ZWINT

Column: NIHMS2219863-supplement-3.xlsx-4_WPI_TNK_PBMC-gene
Genes (1925): AAR2 ABAT ABCA1 ABCA2 ABCD1 ABCE1 ABCG1 ABCG2 ABHD12 ABL1 ABRACL ABTB3 ACBD3 ACIN1 ACOT7 ACSL1 ACTB ACTG1 ACTN1 ACTR2 ADAM10 ADAMTS6 ADD3 ADIRF ADNP AFF1 AFF3 AFF4 AFG3L2 AGO1 AHCTF1 AHI1 AHSA1 AIF1 AKAP13 AKAP5 AKAP9 AKIP1 AKNA AKR1A1 ALDH1A1 ALDH2 AMBRA1 AMOT AMT ANAPC13 ANAPC15 ANKH ANKRD11 ANKRD13C ANKRD17 ANKRD26 ANKRD44 ANP32E ANXA1 ANXA2 ANXA5 AP1G1 AP1S2 AP2S1 AP3S1 APAF1 APBB1 APC APLP2 APOBEC3C APOBEC3D APOBEC3G APOBEC3H APOBR APOL2 APP APPL2 AQR ARCN1 ARF4 ARFGEF1 ARFGEF2 ARHGAP17 ARHGAP24 ARHGDIB ARHGEF1 ARHGEF18 ARHGEF2 ARHGEF39 ARHGEF7 ARID1A ARID2 ARID4A ARID4B ARIH1 ARL3 ARL5B ARL6IP4 ARMC8 ARMCX4 ARPC3 ARPC5 ARPC5L ASAP1 ASB2 ASCC3 ASH1L ASXL2 ATAD2B ATF3 ATF7IP ATF7IP2 ATG16L1 ATOX1 ATP5F1C ATP5F1E ATP5IF1 ATP5MC1 ATP5ME ATP5MF ATP5MG ATP5MJ ATP5MK ATP5PB ATP5PD ATP5PF ATP6V0A1 ATP6V0A2 ATP6V0D1 ATP6V0E1 ATP6V1C1 ATP6V1F ATP8A1 ATP9B ATXN2 ATXN2L ATXN7 ATXN7L3B AURKA AURKAIP1 AUTS2 AZU1 B4GALT1 BACH1 BACH2 BAG5 BANF1 BANK1 BASP1 BATF BAX BAZ1A BAZ2A BCAP29 BCAS2 BCAT1 BCKDHA BCL11A BCL11B BCL6 BCL7A BCL7C BCLAF1 BCOR BDP1 BHLHE40 BICDL1 BIRC2 BIRC3 BIRC5 BLNK BLOC1S1 BLOC1S2 BLTP1 BLTP2 BLTP3B BLVRB BMAL1 BOLA3 BPTF BRAF BRAP BRCA1 BRD10 BRD7 BRK1 BRPF1 BRWD3 BSDC1 BST2 BTAF1 BTBD3 BTBD7 BTF3 BTG1 BTG2 BTK BTN2A1 BTRC BUB1 C1QA C1QB C5AR1 C9orf72 CA5B CA6 CACNA1B CACNB3 CACYBP CALM2 CALM3 CAMK1D CAMK4 CANX CAPNS1 CARD11 CARD16 CARD9 CASP4 CASTOR1 CBFA2T2 CBFA2T3 CBX3 CCDC117 CCDC146 CCDC167 CCDC180 CCDC34 CCDC88A CCDC97 CCNA2 CCNB2 CCND3 CCNH CCNK CCNL1 CCNT1 CCR4 CCR9 CCS CCSER2 CCT8 CD109 CD14 CD163 CD180 CD19 CD1C CD2 CD22 CD226 CD247 CD28 CD2AP CD300H CD33 CD3D CD40 CD52 CD55 CD6 CD68 CD69 CD72 CD74 CD79A CD79B CD81 CD83 CD96 CD99 CDC20 CDC25C CDC27 CDC37L1 CDC42SE2 CDC45 CDC50A CDC6 CDCA3 CDCA7 CDH4 CDK1 CDK12 CDK13 CDK17 CDK2AP2 CDK5R1 CDKN1A CDKN1B CDKN1C CDKN2C CDKN3 CDT1 CEBPD CELF1 CENPA CENPK CENPM CENPO CENPW CEP120 CEP350 CEP57 CEP85L CERT1 CETN2 CFD CFL1 CGA CGGBP1 CHAMP1 CHCHD2 CHCHD5 CHD1 CHD2 CHD3 CHD7 CHD8 CHERP CHIC2 CHMP1B CHMP7 CHST12 CIAO2A CIAO2B CIB1 CIITA CIMAP1B CISD1 CISD2 CKAP4 CKS1B CKS2 CLASP2 CLEC2B CLEC4G CLSTN1 CMC1 CMTM6 CNDP2 CNIH1 CNNM2 CNOT4 CNOT6L COA1 COA3 COG5 COPE COPRS COPS9 COPZ1 COTL1 COX14 COX16 COX17 COX19 COX20 COX5A COX6B1 COX6C COX7A1 COX7B COX8A COXFA4 CPSF7 CPVL CRCP CREB1 CREBBP CREG1 CRIP1 CRIP2 CRKL CRLF3 CRTC1 CRY1 CSF1R CSF3R CSGALNACT2 CSNK1A1 CSNK1E CSNK1G1 CSNK1G2 CSNK1G3 CSRNP1 CST3 CST7 CTDP1 CTDSPL2 CTNNBIP1 CTSS CUL4A CUL5 CUX1 CXCL16 CXCR3 CXCR4 CYBB CYRIA CYSTM1 DAD1 DAPK1 DBI DBNL DCAF8 DCP1A DCTN3 DCTPP1 DDHD1 DDHD2 DDIT3 DDX21 DDX3X DDX3Y DDX5 DDX50 DDX6 DECR1 DENND4A DENND6A DEPDC4 DES DGCR2 DGKD DHFR DHX33 DHX36 DHX40 DIP2A DIP2B DIP2C DIPK2A DKC1 DLGAP5 DMAC1 DNAJB12 DNAJB9 DNM3 DOCK11 DOCK2 DOCK8 DPM3 DPP8 DPY30 DSP DSTN DTD2 DUSP1 DUSP2 DUSP5 DUT DYM DYNC1H1 DYNLL1 DYNLRB2 DYNLT2B E2F8 EAF2 ECD EDAR EDEM1 EEA1 EED EEF1AKMT2 EEF1E1 EEIG2 EFCAB14 EGR1 EHBP1 EIF2AK3 EIF2S2 EIF3J EIF4B EIF4EBP1 EIF4G1 EIF4G2 EIF5 EIF6 ELAC2 ELF2 ELF4 ELK4 ELL2 ELOA ELOB ELOVL5 EMC1 EMC9 EMG1 EMILIN2 EML4 EMP3 EMSY ENO1 ENOX1 ENTPD4 ENTREP3 EP300 EP400 EPB41 EPB41L3 EPC1 EPC2 EPM2AIP1 EPS8 ERC1 ERCC5 ERCC6L ERCC6L2 ERH ERO1B ESAM ESCO1 ESD ETF1 ETHE1 ETNK1 ETS2 ETV3 ETV7 EXOC2 EXOC4 EXOC6 EXOC8 EXOSC8 EXPH5 EZH2 F13A1 FABP5 FAF2 FAM107B FAM111B FAM117B FAM120B FAM120C FAM13B FAM177A1 FAM193A FAM204A FAM241A FAM53C FAM78A FAM89B FASTKD5 FAXDC2 FBXL18 FBXO11 FBXO25 FBXO33 FBXO34 FBXO5 FBXW11 FCER2 FCGR2B FCGRT FCHSD2 FCMR FCRL1 FCRL5 FCRLA FDX2 FEM1C FES FGD2 FGD6 FGFBP2 FGFBP3 FGR FHIP2A FKBP15 FKBP1A FKBP2 FKBP3 FMC1 FN1 FNBP4 FNDC3A FNIP1 FOS FOSB FOXJ3 FOXO3 FOXP1 FOXP3 FUS FXYD1 FYTTD1 G0S2 G3BP2 GAB2 GABARAPL1 GABPA GADD45B GAK GALNT4 GAPDH GAPT GATAD2B GCC1 GCC2 GCNT4 GCSH GET3 GGA2 GGT7 GIGYF1 GIMAP2 GIMAP5 GINS2 GKAP1 GLCE GLG1 GLIPR2 GLMP GLRX GLUL GMFG GNG5 GNLY GNS GOLGA4 GOLM2 GORASP2 GPANK1 GPATCH8 GPC2 GPCPD1 GPHRA GPR107 GPR132 GPR171 GPR65 GPRASP1 GRAMD1B GRAP GRAP2 GRB2 GRIPAP1 GSK3B GSTK1 GSTP1 GTF2H5 GTF2I GTF3C1 GTF3C2 GTF3C6 GZF1 GZMA GZMK GZMM H2AC20 H2AC25 H2AJ H2AZ1 H2BC9 HAUS1 HAUS4 HBB HBEGF HBP1 HCK HCRT HCST HDDC3 HEBP2 HERC1 HERC3 HHEX HIF1A HINT1 HINT2 HIP1 HIPK3 HIRA HIVEP1 HK1 HMBOX1 HMGB1 HMGB2 HMGB3 HMGN1 HMGN2 HMGN4 HMGXB3 HMMR HNRNPA0 HNRNPF HNRNPH3 HNRNPL HOOK3 HOPX HPRT1 HS2ST1 HSBP1 HSD17B10 HSPA5 HSPA8 HSPE1 HTR1F HUWE1 HVCN1 IAH1 IDH2 IDS IER2 IER3IP1 IFI27 IFI30 IFI44 IFI44L IFI6 IFNLR1 IFRD1 IGF2R IGSF6 IL10RB IL17RA IL18 IL18BP IL1B IL6ST ILF3 IMMP1L INO80D INPP5A INPP5D INTS8 INVS IP6K1 IPMK IPO7 IPO8 IPO9 IQGAP1 IQSEC1 IRAK2 IRF1 IRF2BP2 IRF3 IRF8 IRS2 ISG15 ISG20 ISY1 ITCH ITGA1 ITGA4 ITGA6 ITGB1 ITGB1BP1 ITPKB ITPR2 ITPR3 ITSN2 JADE1 JAK1 JAK2 JARID2 JMJD1C JMY JOSD1 JPT1 JUN JUNB KANSL2 KANSL3 KAT6A KAT6B KAT7 KBTBD8 KCMF1 KCNG2 KCNIP3 KCNQ1 KCNQ5 KCTD12 KDM1B KDM2A KDM3B KDM4A KDM5A KDM5B KDM6A KDM6B KHDC4 KIAA0040 KIAA0232 KIAA1328 KIAA1958 KIDINS220 KIF18A KIF20A KIF22 KIF5B KIFC1 KLC1 KLF11 KLF13 KLF3 KLF4 KLF6 KLF7 KLF9 KLHL24 KLHL3 KLHL36 KLRB1 KLRC2 KMT2C KMT2E KPNA4 KPNB1 KTI12 L3MBTL1 LAG3 LAGE3 LAMTOR2 LAP3 LAPTM4A LARP4 LATS1 LAX1 LBH LCOR LCORL LDHA LDHB LDLRAP1 LEMD3 LGALS3 LILRA5 LIME1 LIN7C LINS1 LLPH LMF1 LMNA LMTK2 LNPEP LPCAT2 LPIN1 LPXN LRCH3 LRCH4 LRIG2 LRRC25 LRRC47 LRRC58 LSM14A LSM2 LSM3 LSM5 LSM6 LSM7 LSM8 LUZP1 LY9 LY96 LYN LYRM4 LYZ LZTFL1 MACF1 MADD MAF MAFB MAFF MAGEH1 MALT1 MAML2 MAML3 MAN2B1 MAP3K2 MAP3K4 MAP4K4 MAP7D1 MAPK6 MAPK8 MARCHF1 MARCHF3 MARCHF7 MARF1 MAVS MBNL1 MBNL3 MBP MBTPS1 MCF2L2 MCL1 MCM2 MCM4 MCM5 MCM6 MCM7 MCTS1 MCU MDM2 MDM4 MED13L MED15 MED17 MED28 MEF2A MEF2C MEF2D METAP1D METTL1 METTL16 MGA MGAT4B MGAT5 MGP MGRN1 MGST3 MIA3 MICU3 MID2 MIDEAS MILR1 MINDY2 MKI67 MKLN1 MLLT3 MLXIP MMAA MMD MMP24OS MND1 MNDA MNT MOB3A MOB4 MON2 MORC3 MPC2 MPEG1 MPHOSPH8 MPP7 MPZL3 MRPL13 MRPL20 MRPL23 MRPL28 MRPL34 MRPL35 MRPL40 MRPL41 MRPL47 MRPL50 MRPL51 MRPL52 MRPL57 MRPS11 MRPS12 MRPS14 MRPS18C MRPS21 MRPS24 MRPS28 MRTFA MRTFB MS4A1 MS4A7 MSH6 MSL2 MSRB3 MT1E MT1M MT2A MTA3 MTBP MTMR1 MTMR3 MTMR6 MTPN MTR MTREX MTX3 MX1 MX2 MXD4 MXI1 MYBBP1A MYBL2 MYCBP MYCBP2 MYL12A MYL12B MYL6 MYL6B MYLIP MYO15B MYO9B MYZAP MZB1 MZT2B NAA10 NAA15 NAA20 NAA25 NAA30 NAA38 NABP1 NAV1 NBEAL1 NBR1 NCAPD2 NCAPG2 NCBP2 NCF1 NCF4 NCKAP5L NCLN NCOA3 NDC80 NDEL1 NDUFA1 NDUFA12 NDUFA2 NDUFA3 NDUFA6 NDUFAB1 NDUFAF7 NDUFB1 NDUFB11 NDUFB3 NDUFB4 NDUFB6 NDUFB7 NDUFB9 NDUFC1 NDUFC2 NDUFS6 NDUFS8 NDUFV2 NEDD8 NF1 NFAT5 NFATC2 NFATC3 NFKB1 NFKBIA NFKBIZ NFX1 NIBAN3 NIF3L1 NIN NIPBL NKD2 NKG7 NKRF NMD3 NME1 NOL11 NOL7 NOL9 NOP10 NR1D2 NR1H2 NR2C2 NR3C1 NR4A1 NR4A2 NR4A3 NRF1 NRIP1 NSD1 NSF NUDT1 NUDT2 NUF2 NUFIP2 NUMA1 NUMB NUP133 NUP153 NUP37 NUP98 NUPR1 NUS1 NUSAP1 NUTF2 OAS1 OGA OIP5 OPA1 OSBPL11 OSBPL8 OST4 OSTC OSTF1 OXR1 OXSR1 PACS1 PACSIN2 PAG1 PALM2AKAP2 PAN3 PANX1 PAPOLA PARG PARK7 PARPBP PATJ PATL1 PAX5 PCBP2 PCED1A PCLAF PCMTD2 PCNT PCYOX1 PDCD10 PDCD5 PDCL3 PDE3B PDE4B PDE4D PDE6D PDE7A PDIA3 PDK1 PDPK1 PDS5A PDZD11 PDZD2 PDZD8 PEAK3 PECAM1 PELI1 PELI2 PER1 PET100 PEX14 PFDN1 PFDN2 PFDN4 PFDN6 PFN1 PGGHG PGGT1B PHACTR4 PHF1 PHF12 PHF19 PHF20 PHF3 PHF5A PHF8 PHPT1 PIGF PIK3AP1 PIK3C2A PIK3CB PIK3CG PIK3R1 PILRA PILRB PIN4 PITPNC1 PITPNM1 PJA2 PKN2 PLA2G12A PLAAT4 PLAGL1 PLBD1 PLCL1 PLD4 PLEKHA1 PLEKHA2 PLEKHF2 PLEKHG1 PLEKHG2 PLGRKT PLK1 PLK2 PLK3 PLP2 PMAIP1 PMVK PNN PNPLA8 PNRC1 PNRC2 POC1A POFUT1 POGZ POLR1D POLR2I POLR2L POLR3K POMP POP5 POP7 POU2F1 POU2F2 PPA1 PPARA PPAT PPFIBP1 PPIA PPIE PPIH PPIL4 PPM1D PPP1CA PPP1CB PPP1CC PPP1R12A PPP1R15A PPP1R15B PPP1R16B PPP1R2 PPP1R3E PPP3R1 PPP6R2 PRDM2 PRDX1 PRDX4 PREP PRIM1 PRKAG2 PRKAR1B PRKAR2A PRKD3 PRMT2 PRMT9 PRNP PRPF18 PRPF8 PRR11 PRR14L PRRC2B PRRC2C PRSS41 PSAP PSAT1 PSEN1 PSENEN PSMA1 PSMA2 PSMA3 PSMA4 PSMA5 PSMA6 PSMB1 PSMB2 PSMB3 PSMB4 PSMB6 PSMB8 PSMB9 PSMD9 PSME1 PSME2 PSMG2 PSTPIP2 PTBP3 PTCH1 PTGDR PTGS2 PTK2 PTMS PTP4A1 PTP4A2 PTP4A3 PTPN1 PTPN11 PTRHD1 PTTG1 PUM1 PXK QPCTL QSER1 R3HDM2 RAB11A RAB1A RAB22A RAB27A RAB30 RAB32 RAB35 RAB40AL RAB4A RAB6A RAB8B RABEP2 RABGAP1 RAD51 RAD51AP1 RAD54L RAD54L2 RAF1 RALGAPA1 RALGAPA2 RALGAPB RALGPS2 RAMP2 RAN RAPGEF1 RASA1 RASA2 RASA3 RASGEF1B RASGRF2 RASGRP1 RASGRP3 RASSF1 RASSF2 RASSF3 RASSF5 RBIS RBL2 RBM27 RBM33 RBM47 RBM5 RBM6 RBMX2 RBSN RBX1 RCAN3 REL RELB RELL1 REPS1 RER1 RERE RESF1 REST RETREG1 REV3L REXO2 RFLNB RFTN1 RFX8 RGS1 RGS2 RHOB RHOBTB1 RIDA RIN3 RING1 RIOK3 RIPOR2 RLF RLIM RMND5A RMP64 RNASEH2B RNASET2 RNF122 RNF130 RNF138 RNF167 RNF169 RNF19A RNF38 RNF41 ROCK1 ROMO1 RPA3 RPIA RPL22L1 RPL26 RPL34 RPL37 RPL38 RPL39 RPL39L RPP25L RPRD1B RPRD2 RPS17 RPS21 RPS27 RPS27L RPS29 RPS6KB1 RRM2 RRP1B RRP8 RSBN1 RSF1 RSPRY1 RTP4 RUBCNL RUFY2 RUNX1 RWDD1 S100A10 S100A11 S100A4 S100A9 S1PR1 SAFB2 SAMD4B SAP18 SAP30BP SARAF SARNP SATB1 SBDS SBF2 SCAF11 SCAF4 SCAF8 SCAPER SCIMP SCLT1 SCMH1 SCML1 SCML4 SCP2 SDE2 SEC11A SEC14L1 SEC24B SEC31A SEC61A2 SEC61B SEC61G SECISBP2 SELENOI SELENOP SEM1 SEMA4B SEMA4D SENP2 SENP5 SENP6 SEPTIN6 SEPTIN9 SERF2 SERINC1 SERPINB10 SERTAD1 SERTAD2 SERTAD3 SESN1 SETD1B SETD2 SETD5 SETX SF1 SF3B1 SF3B6 SFSWAP SGK1 SGO1 SGO2 SH2D2A SH3BGRL3 SH3BP5 SHPRH SIAH1 SIAH3 SIGLEC11 SIK1 SIK2 SIK3 SIN3A SINHCAF SIRAL2 SIRPA SKA2 SKIL SKP1 SLAIN2 SLC12A6 SLC16A10 SLC16A7 SLC19A1 SLC22A17 SLC23A2 SLC24A4 SLC25A36 SLC25A5 SLC2A3 SLC30A9 SLC35E1 SLC35F6 SLC38A1 SLC38A10 SLC40A1 SLC43A2 SLC66A3 SLC71A1 SLC9B2 SLFN12L SLIRP SMAD1 SMAP2 SMARCA2 SMARCA5 SMARCC2 SMC2 SMCHD1 SMCO4 SMG6 SMG7 SMIM43 SMIM7 SMN1 SMURF2 SMYD4 SNAPIN SNIP1 SNRK SNRNP25 SNRPB2 SNRPD1 SNRPD2 SNRPD3 SNRPE SNRPF SNRPG SNX19 SNX29 SNX32 SNX4 SOCS4 SOCS5 SOD1 SORBS3 SORL1 SP1 SP3 SP4 SPAG4 SPAG7 SPATA13 SPC24 SPC25 SPCS2 SPEN SPI1 SPN SPOP SPPL2A SPRTN SPSB2 SPTAN1 SPTBN1 SPTLC2 SPTY2D1 SQSTM1 SRCAP SREK1 SRI SRP14 SRP9 SRRM2 SRSF3 SRSF5 SRSF9 SS18 SSBP1 SSH2 ST3GAL1 ST3GAL6 ST6GAL1 ST8SIA6 STAC STAG1 STARD7 STAT3 STAT4 STAT5B STAT6 STIM1 STIM2 STK11 STK17B STK26 STK38 STK38L STMN1 STRIP2 STT3A STT3B STX10 SUB1 SUCO SUMO1 SUMO2 SUPT4H1 SUZ12 SWAP70 SYAP1 SYK SYN2 SYNCRIP SZT2 TACC1 TAF1 TAF12 TAF3 TAF4B TAGAP TAGLN2 TALDO1 TAMALIN TANC1 TAOK1 TAPBP TASOR2 TBC1D1 TBC1D10A TBC1D2 TBC1D23 TBC1D5 TBC1D7 TBC1D9 TCF12 TCF3 TCF7 TCF7L2 TCL1A TCP11L2 TENT5A TENT5C TERF2IP TET2 TEX14 TFB1M TFDP1 TFDP2 TGFB1 TGFBI TGFBR2 TGOLN2 THBD THBS1 THEMIS THEMIS2 THOC7 THRA THUMPD1 TIAM1 TIE1 TIFA TIGIT TIMD4 TIMM22 TIMM8B TIPARP TIRAP TK1 TKT TLE1 TLK1 TLN1 TLR10 TM7SF2 TM7SF3 TMA7 TMED8 TMEM117 TMEM123 TMEM127 TMEM131 TMEM135 TMEM138 TMEM14A TMEM14C TMEM165 TMEM167A TMEM167B TMEM181 TMEM245 TMEM258 TMEM268 TMEM35B TMEM59 TMEM63A TMEM86A TMEM87A TMPO TMSB10 TMSB15B TMSB4X TNFAIP3 TNFRSF13C TNFRSF21 TNFSF11 TNFSF13 TNIK TNKS TNKS2 TNNI2 TNRC6A TNRC6B TNRC6C TOB1 TOMM5 TOP2A TOP2B TOPORS TOX4 TPI1 TPM2 TPM4 TPRA1 TPX2 TRA2B TRAPPC1 TRAPPC8 TRAPPC9 TREM1 TRIB3 TRIM11 TRIM24 TRIM26 TRIM38 TRIM4 TRIM52 TRIM56 TRIP13 TRIR TRNAU1AP TROAP TRPM7 TRRAP TSC22D2 TSC22D3 TSC22D4 TSPAN3 TSPO TSPYL2 TSPYL4 TTC27 TTC32 TTK TTYH2 TUBA1B TUBB TUBB1 TUBB4B TUBG1 TUT4 TUT7 TWF1 TXN TXNDC16 TXNDC17 TXNDC9 TYMS UBAC2 UBAP1 UBASH3B UBE2A UBE2C UBE2D1 UBE2E2 UBE2G1 UBE2J1 UBE2L3 UBE2L6 UBE2N UBE2Q2 UBE3A UBL5 UBQLN1 UBR1 UBR2 UBR5 UCP2 UFC1 UHMK1 UHRF1 UNC50 UPF1 UQCC3 UQCR11 UQCRH UQCRQ URB1 USP14 USP18 USP20 USP22 USP3 USP32 USP34 USP36 USP4 USP47 USP6NL USP9X UTP11 UTP14C UTP20 UTRN UVRAG UXS1 VAMP1 VAMP2 VAPB VAT1 VCAN VDAC3 VEZF1 VGLL4 VIM VMO1 VPREB3 VPS37B VPS39 VPS51 VPS53 VWA8 WAC WASF2 WASHC3 WBP11 WDFY2 WDFY4 WDR26 WDR33 WDR4 WDR43 WDR76 WDR83OS WIPF1 WNK1 WRN WWC3 XPC XPO5 XPR1 YBEY YIF1B YIPF5 YPEL2 YPEL4 YPEL5 YTHDC1 YTHDC2 YTHDF3 YWHAG ZBED1 ZBED8L ZBTB1 ZBTB10 ZBTB11 ZBTB18 ZBTB21 ZBTB26 ZBTB32 ZBTB43 ZBTB6 ZC2HC1A ZC3H11A ZC3H13 ZC3H18 ZC3H7A ZC3HAV1 ZCCHC8 ZDBF2 ZDHHC12 ZDHHC20 ZDHHC5 ZEB1 ZFAND4 ZFAND5 ZFC3H1 ZFP36 ZFP36L2 ZFR ZFY ZFYVE1 ZFYVE9 ZHX1 ZHX2 ZKSCAN1 ZMYM2 ZMYND11 ZNF10 ZNF107 ZNF134 ZNF136 ZNF148 ZNF160 ZNF174 ZNF219 ZNF232 ZNF24 ZNF256 ZNF280B ZNF280D ZNF292 ZNF296 ZNF318 ZNF331 ZNF346 ZNF350 ZNF37A ZNF394 ZNF430 ZNF460 ZNF484 ZNF512 ZNF526 ZNF544 ZNF557 ZNF614 ZNF644 ZNF652 ZNF664 ZNF667 ZNF689 ZNF692 ZNF706 ZNF766 ZNF800 ZNF81 ZNF827 ZNF841 ZNFX1 ZRANB1 ZRANB3 ZWINT ZXDB ZYG11B ZZEF1 ZZZ3
